Paper: PMC7678048
Source: Rummagene, which extracts columns of genes from supplementary tables. Genes are given as human symbols even where the study used another organism, and not in the table's order.

Column: 12920_2020_821_MOESM1_ESM.xlsx-Sheet_1-Gene_refGene
Caption: protein-changing variants such as missense, nonsense, frameshifts or splicing variants with allele frequency < 0.00**1**  Additional file 1. Rare protein-changing genetic variants identified in the proband by whole exome sequencing. The table provides information on missense, nonsense, frameshift and splicing genetic variants with gnomAD exome allele frequency < 0.001. The data on the rare variants include genomic coordinates, “rs” ID, homo-/heterozygosity state, allele frequencies based on gnomAD and Kaviar, gene description and tissue specificity including cardiac and muscle specific expression (GTEx), associated clinical conditions, CADD and other predictors of variant functional effect
Genes (296): MYL4, CRACD, PPL, ADAMTS6, COL6A3, LURAP1L, SBNO1, TG, TTN, TMCO4, KRTAP4-7, MPG, OGFR, MUC5B, LOXL3, KRTAP9-1, NBEAL1, OR4C5, PCDHA3, MROH6, HTT, NIPA1, FAM171B, SPECC1L, PLXNA1, FAM124B, GALNT13, SCARA5, VPS13D, CLMN, FMNL2, DNAH9, NOP9, B4GALNT3, OR2T7, PLSCR5, ZNRF3, RAET1E, GEM, OR51S1, TTC13, AMER2, PSPH, DQX1, MXRA5, KHNYN, COBL, FAM20C, TRIM64B, GTF3C5, TLR2, DUOXA1, MUCL3, LOXL2, ADAMTS18, RBMXL3, PCSK5, CD164L2, XYLT2, AHCTF1, EDN3, FAM86B1, DNASE1L3, HRNR, MCM6, TMEM94, RAI1, GOLIM4, SMARCA2, DACH1, CELA3B, USP6, RPL14, JOSD2, PNPLA3, USP32, CTBP2, ANKRD36, SAXO6, KRTAP5-10, ESRRA, OR11G2, OR5B21, AIMP2, MYH2, PRSS27, EHMT1, EMC10, RP1L1, CENPP, TAS2R60, LDHC, DSP, MAP4K4, TSPYL1, INF2, TBC1D10B, HAUS3, GPR143, CAMKK1, MUC16, PRUNE2, TACR3, SLC1A3, NCLN, FAM8A1, DUOX1, SPATS1, IZUMO3, HIC1, DOCK11, EP400, TMEM207, SYNE2, BRINP2, TXNDC2, CSDE1, ALDH1L1, CARHSP1, KRTAP5-8, ALDH3B2, TBP, HRCT1, GCC2, PABPC3, LCE4A, SCAND1, RIOK3, DENND4B, IL12A, GOLGA6L2, THADA, ITGB2, GPRIN2, PARD3B, NPIPB12, PRSS1, CNST, ANKEF1, SNX20, PIK3R5, ATXN2, RASSF4, ZNF544, LCE1F, MUC6, KIAA0825, MUC12, PDIA2, ATN1, LACTB, UMODL1, WNK2, ENTPD7, ACIN1, TAS2R30, PRSS3, PIGO, KRTAP10-1, ST7L, IGSF8, GRID2IP, NEK4, HSPA6, KRTAP5-5, ASPN, ZNF628, PCDHB6, NOTCH4, RYK, IARS2, GYS1, SKIDA1, NMNAT1, DNAH17, KRT18, ERVW-1, CPOX, NPIPB15, FAM90A1, NCOR2, PRKD2, ERICH6, TAS2R43, BEGAIN, ATXN1, TAL1, NFKBIZ, PTCHD4, FAT3, PNISR, ZFYVE26, SMKR1, SLC37A4, CCDC177, ABCA13, TMPRSS13, IK, KDM6B, NAV2, CEP89, KRT4, CCDC88C, PRSS21, DYNAP, TAS2R31, FADS6, MAP2K3, KHDC1, CEP250, SPATA31H1, CNDP1, ACAT1, DCAF8L2, KRT2, BPTF, NUP155, KDM4C, UBIAD1, ADAM29, MAMDC4, HLA-DRB5, NR1I3, IL18RAP, LALBA, ASCL1, TMPRSS9, UPF3A, HEATR1, DNAH8, GXYLT1, INSR, HERC2, CELSR2, ABCD1, KCNN3, MIDN, INPPL1, KCNA7, RNF212, CFAP251, GPX1, HAUS6, SART3, CAPN7, PLIN4, POU4F2, PLG, CTSO, SLC18B1, HOXB7, ADRA2B, KRTAP5-7, CHCHD6, MUC3A, ADGRB1, CCDC9B, SLC24A2, DNHD1, LFNG, MUC21, SLC9B1, FAM186A, PAPSS1, KRTAP9-9, TAS2R19, ANKRD30A, TRPC7, ATP8B1, SDK1, GON7, TCF20, MUC4, CIC, REEP5, KRTAP10-7, TNC, LNP1, MAPK6, PPP1R13B, CCDC66, SHPRH, PCDH12, ATXN3, SLC25A5, KRTAP4-5, MVD, ZNF536, AR, HLA-DRB1, ZBTB40, AP3D1, RUNX1T1, EFR3A, CACNA1A, ANKRD36C

Column: 12920_2020_821_MOESM1_ESM.xlsx-Sheet_1-Gene_ensGene
Genes (295): ATXN2, DUOX1, MAPK6, TACR3, TG, BRINP2, UBIAD1, GON7, GPR143, CELSR2, KRTAP5-7, TBC1D10B, CCDC177, SLC9B1, CTBP2, ADAM29, CCDC66, PRSS27, SLC1A3, KRTAP5-10, IL12A, GTF3C5, LCE4A, ZNF544, TAS2R19, MUC5B, DNASE1L3, NR1I3, NEK4, ACIN1, DENND4B, CFAP251, CACNA1A, KHNYN, ERICH6, XYLT2, ADAMTS18, MROH6, PCDHA3, GRID2IP, PRKD2, RAI1, SLC25A5, PTCHD4, ALDH3B2, SHPRH, MAP4K4, SDK1, TXNDC2, CAPN7, IGSF8, NCOR2, SPATA31H1, TTN, RYK, MUC12, KHDC1, KDM4C, CSDE1, CEP89, SCAND1, GOLIM4, HLA-DRB1, CENPP, MICA, KRTAP9-1, TBP, DNAH9, TRIM64B, TAL1, CLMN, SPATS1, SBNO1, RASSF4, GCC2, PABPC3, KCNA7, FAM124B, RP1L1, EDN3, TAS2R60, ADAMTS6, KRT4, HAUS6, JOSD2, TSPYL1, MVD, ZNF536, HIC1, CARHSP1, USP6, ASCL1, THADA, MPG, PCSK5, MYL4, REEP5, B4GALNT3, DNAH17, SMKR1, GYS1, KDM6B, CIC, AP3D1, PLIN4, PRSS21, ERVW-1, ANKRD30A, TCF20, FAM186A, DNHD1, ASPN, PLXNA1, MAP2K3, ESRRA, INPPL1, DCAF8L2, LOXL3, PNPLA3, PPL, AIMP2, NMNAT1, NFKBIZ, KRTAP4-5, NUP155, PRSS1, PNISR, DQX1, BPTF, LOXL2, ATP8B1, KRTAP5-5, ST7L, ATN1, PDIA2, SYNE2, NBEAL1, UMODL1, FAM8A1, SLC37A4, FAM171B, RNF212, NPIPB15, TAS2R43, GPRIN2, FADS6, IL18RAP, SMARCA2, CHCHD6, POU4F2, INSR, KRTAP10-1, PLG, HSPA6, PRSS3, ALDH1L1, AR, CD164L2, SCARA5, GEM, NOTCH4, FAM90A1, VPS13D, HERC2, LURAP1L, NOP9, TMPRSS9, ABCD1, MXRA5, SKIDA1, AHCTF1, IK, LACTB, IARS2, HOXB7, PIGO, ANKEF1, TAS2R31, LCE1F, HLA-DRB5, SLC18B1, DNAH8, MUCL3, DYNAP, DUOXA1, OR5B21, BEGAIN, MUC3A, LDHC, CTSO, HRNR, PAPSS1, RBMXL3, HTT, USP32, PCDHB6, ENTPD7, NIPA1, TMCO4, ITGB2, GPX1, HRCT1, MUC21, KRT2, CPOX, CNST, EHMT1, FAT3, SLC24A2, CBS, TAS2R30, PARD3B, MUC16, MAMDC4, ABCA13, EFR3A, KRTAP5-8, ZNRF3, CCDC9B, OR2T7, IZUMO3, ACAT1, LALBA, TMEM207, KIAA0825, RUNX1T1, GXYLT1, ATXN1, CNDP1, RPL14, HAUS3, FMNL2, FAM86B1, OR11G2, KRTAP4-7, GALNT13, COL6A3, KRTAP4-11, FAM20C, RIOK3, PCDH12, SNX20, PLSCR5, ZBTB40, TMPRSS13, EMC10, DOCK11, TMEM94, ZFYVE26, TNC, HEATR1, NPIPB12, RAET1E, OGFR, CELA3B, MCM6, NAV2, PRUNE2, INF2, PSPH, EP400, PPP1R13B, ANKRD36C, ZNF628, COBL, TLR2, WNK2, TRPC7, ANKRD36, KCNN3, TTC13, LNP1, AMER2, SAXO6, UPF3A, MUC6, OR51S1, CAMKK1, ATXN3, OR4C5, LFNG, DSP, CCDC88C, CRACD, MYH2, ADGRB1, GOLGA6L2, MIDN, KRTAP9-9, KRT18, NCLN, CEP250, PIK3R5, SART3, MUC4
